Paper: PMC6718130
Gene lists read by software from the paper's tables and supplementary files (Rummagene). Names were converted to human gene symbols, whatever the organism studied; row order is not kept.

Column: dmso-12-1597.nxml--Gene
Caption: system, implicating these genes as playing a role in energy homeostasis and dietary intake.70 **Table 1**  Genes implicated in obesity and hypertensionFTORBM4ALEPTCF7L2TMEM18SH2B1MC4RKCTD15BDNFSEC16BPCSK1
Genes (11): BDNF, FTO, KCTD15, LEP, MC4R, PCSK1, RBM4, SEC16B, SH2B1, TCF7L2, TMEM18
